Paper: PMC13581598 (part 8 of 15)
Gene lists read by software from the paper's tables and supplementary files (Rummagene). Names were converted to human gene symbols, whatever the organism studied; row order is not kept.

Column: 41586_2026_10877_MOESM15_ESM.xlsx-12mo_-_CDM4-Unnamed_54
Genes (271): ABHD3, ACTN2, ADAM23, ADAMTS1, ADAMTS3, ADCY2, ADD3, ADGRB3, ADGRV1, ADRA1A, AHCYL1, AHCYL2, AKAP6, ANK2, APC, ARAP2, ARHGAP26, ARHGAP5, ARHGEF10L, ARHGEF12, ARID5B, ARIH1, ASPH, ASTN1, ATF6, ATP1A2, ATP1B2, ATXN1, BAALC, BCL6, BHLHE40, BICD1, BMP2K, BMPR1B, BRINP2, BRINP3, C1orf21, CA2, CADM2, CAMK2D, CARMIL1, CCNH, CDC14A, CDC14B, CDH20, CHN1, CHSY3, CNKSR2, CPE, CPEB2, CPEB4, CREB5, CRIM1, CSGALNACT1, CSRP2, CST3, CTNNA2, CTNND2, DAAM2, DACH1, DDAH1, DENND1A, DGKB, DLG1, DLG2, DOCK3, DOCK4, DOCK7, DOK5, DST, DTNA, EEPD1, EFNA5, EGF, ELOVL5, ELP4, ENTREP1, EPHB1, EPS8, ERBIN, ERC1, ETV1, F3, FAM13A, FAM171B, FBXL7, FBXO32, FGD6, FGFR2, FHIT, FMN2, FNDC3B, FOSB, FUT9, FYN, GABRB1, GADD45B, GALM, GALNT18, GAREM1, GEM, GLI3, GLUD1, GLUL, GPC5, GPM6A, GPM6B, GPR158, GRIA4, GTF2B, HAP1, HIVEP3, HOPX, IL33, IRS2, ITPR2, JDP2, JUN, KCNN3, KIF5C, LHX2, LIMCH1, LMO2, LONP2, LPP, LRIG1, LRP1B, LRRC3B, LSAMP, LTBP1, LYST, MACF1, MAGI2, MAML2, MAP3K5, MAP4, MAPRE2, MAPT, MAST4, MDGA2, MED12L, MEGF10, MEIS2, MFHAS1, MGAT4C, MGLL, MKLN1, MLC1, MOXD1, MT1E, MT2A, MT3, MYO10, MYO1E, MYO6, NAALADL2, NALF1, NAMPT, NAV3, NCAM2, NDRG2, NEDD9, NFAT5, NFIL3, NHS, NLGN1, NOTCH2, NPAS3, NR3C2, NRCAM, NRG3, NTM, NUFIP2, OSBPL3, OSBPL6, OXR1, PAG1, PAQR8, PARD3B, PCDH7, PCDH9, PDE3A, PDE4B, PDE8A, PDLIM3, PDLIM5, PDZRN3, PEA15, PGAP1, PHLPP1, PIK3C2A, PITPNC1, PLPP3, PPM1K, PPP2R2B, PRDM16, PREX2, PRICKLE2, PRKG1, PRKN, PSD3, PTN, PTPRG, PTPRK, PTPRZ1, QKI, RALGAPA1, RANBP3L, RASSF8, RBPMS, REV3L, RGS20, RGS6, RIGI, RORA, RTN1, SAMD4A, SASH1, SCG2, SFXN5, SGIP1, SGK3, SHROOM3, SIK3, SLC1A2, SLC1A3, SLC20A1, SLC2A3, SLC35F1, SLC4A10, SLC4A4, SLC7A11, SLCO1C1, SMARCA2, SORBS1, SOX6, SPIRE1, SPP1, SQSTM1, ST6GALNAC5, STAT3, STXBP5L, SYNE1, TAOK3, TENM4, TGFB2, TLE4, TNC, TNIK, TNPO3, TNRC6A, TNRC6B, TPD52L1, TPST1, TRIM9, TRPS1, TSC22D2, TSPAN5, TSPAN7, TTYH1, UBR1, UBR5, UNC5D, VAT1L, VAV3, WASF3, YBX3, ZFHX4, ZHX2, ZHX3, ZNF385D

Column: 41586_2026_10877_MOESM15_ESM.xlsx-12mo_-_CDM4-Unnamed_62
Genes (247): ABCA1, ABCC9, ABLIM1, ADCY8, ADD3, AEBP1, AGBL4, AGT, AHCYL1, AHCYL2, AHNAK, AK1, ALDH7A1, ANKFN1, ANOS1, ANXA1, APC, APOE, AQP4, ARHGAP5, ARHGEF3, ARL6IP5, ASTN2, ATF3, ATP1B1, B2M, B3GAT2, BAALC, BBOX1, BCAN, BCKDHB, BCL6, BMP2K, C1orf122, C8orf34, CAMK2G, CASK, CCDC80, CCL2, CD38, CD44, CD81, CD9, CD99, CDO1, CFAP54, CFI, CHCHD2, CHI3L2, CHST9, CIMAP3, CLIC4, CLU, CNN3, COBLL1, COLEC12, COX6A1, CPEB2, CRISPLD1, CRYAB, CSRNP3, CTNNA2, CTNND2, CTSH, DAAM1, DAAM2, DCLK1, DCLK2, DDR1, DHRS3, DKK3, DNER, DOCK7, DPP10, DPYD, DPYSL2, DST, EFEMP1, EFTUD2, EMP3, EPB41L3, EPCIP, ERBIN, EXPH5, EZR, F3, FAM181B, FBXO32, FERMT2, FEZ1, FHOD3, FMN2, FRMD5, FSTL1, GABARAPL2, GADD45B, GALNT10, GALNT15, GAP43, GEM, GFAP, GINS3, GJA1, GLIS3, GOLM2, GPC5, GPM6A, GRAMD2B, GRIN2A, GSTM3, HACD3, HEPACAM, HEPN1, HES1, HIVEP2, HLA-A, HLA-B, HLA-C, HLA-E, HMGCS1, HSPB8, ID3, ID4, IFI27L2, IFI6, IFITM3, IGFBP5, IGFBP7, ISG15, ITGA6, ITM2B, ITM2C, ITPKB, ITPR2, KANK1, KCNN2, KCNN3, LAMP2, LGALS1, LGALS3, LIFR, MAN1C1, MAN2A1, MAP3K5, METRN, MGST3, MPC1, MSMO1, MT-ND2, MT-ND4, MT1F, MTPN, MYL6, MYO16, NAMPT, NCKAP5, NEBL, NICOL1, NMB, NPAS3, NPC2, NR4A3, NRG3, NTRK2, NUPR1, OGFRL1, OSBPL11, OSGIN2, PAMR1, PCGF5, PCSK1N, PDE4DIP, PFKFB3, PGAM2, PHGDH, PLAAT4, PLOD2, PLP1, PLSCR1, PLSCR4, PLTP, PLXDC2, PLXNA4, PMP2, PON2, PPFIA2, PPP2R2B, PPP3CA, PRCP, PRDX1, PRDX5, PRKG1, PSAP, PTGDS, PTPRG, QKI, RAB31, RBMS3, RDH10, RETREG1, RFX4, RGMA, RGS9, RNF19A, S100A10, S100B, SARAF, SCD, SCD5, SCN1A, SCRG1, SELENOW, SERF2, SERPINA3, SLC16A9, SLC20A2, SLC22A15, SLC7A11, SLCO3A1, SMAD1, SOD2, SORBS1, SORL1, SPAG1, SPAG16, SPON1, SSPN, TGFB2, TIMP2, TIMP3, TKT, TMEM163, TMEM164, TMEM232, TNC, TPPP3, TRPS1, TSC22D4, TSPAN3, VIM, WDR49, WLS, WWC1, WWOX, ZFP36L1, ZFP36L2, ZNF521

Column: 41586_2026_10877_MOESM15_ESM.xlsx-12mo_-_CDM4-Unnamed_70
Genes (549): ACAP3, ACER3, ADD2, ADGRB3, ADGRL3, AGAP1, AGPAT4, ALCAM, ANK3, ANKRD44, APBB2, APOD, APP, ARFGEF3, ARHGAP35, ARHGAP42, ARHGEF7, ARK2C, ARL15, ARL17B, ARL4A, ARPP21, ASAP1, ASB3, ASIC4, ASTN1, ASTN2, ATCAY, ATL1, ATP1B1, ATP2B1, ATRNL1, ATRX, AUTS2, BACH1, BAMBI, BASP1, BAX, BBIP1, BBLN, BCAN, BCHE, BCL2L14, BEX1, BEX3, BEX4, BMERB1, BMPR1A, BNIP3, BNIP3L, BPTF, BRD7, BRINP3, BRK1, BTF3, BTRC, C11orf96, C1orf21, C2orf80, C3orf70, CACNA1A, CACNA1D, CACNG4, CADM2, CADM4, CALM1, CALM3, CAMK1D, CASK, CCDC50, CCND1, CCT2, CD82, CDC14B, CDC42BPA, CDH10, CDH2, CDH20, CDK14, CENPV, CHD7, CHD9, CHRM3, CHST11, CLASP2, CLTA, CNTN1, COL20A1, COL27A1, CORO1C, COTL1, COX16, COX20, CPNE4, CREB5, CRMP1, CSMD1, CSMD2, CSMD3, CSNK1E, CTNNA3, CTTNBP2, CUL3, CUX1, CWC27, CXADR, CYRIB, CYTH1, DBI, DCAF7, DCBLD2, DCX, DDAH1, DDX42, DDX5, DENND2A, DGKI, DHRSX, DIP2B, DIP2C, DISC1, DLGAP1, DNM3, DNMT1, DOCK10, DPP6, DSCAM, DSCAML1, DSEL, DTD1, DTNBP1, EEF1A1, EEF1D, EEF1G, EEF2, EID1, EIF1B, EIF3E, EIF4A1, EIF4G3, ELMO1, ENO1, EPB41L2, EPC1, EPN2, ESRRG, ETV5, ETV6, EVL, EXOC6, FABP7, FAM110B, FAM222B, FARP1, FARP2, FBXO11, FGF12, FGF14, FIP1L1, FJX1, FMNL2, FOXN2, FRMD4A, FRMD6, FXYD6, FYN, GABRB3, GAD1, GALNT13, GAPDH, GATAD2B, GDAP1, GLCCI1, GNAS, GNG2, GNG4, GNG7, GPHN, GPR155, GRIA2, GRIA3, GRIA4, GRID1, GRID2, GRIK2, GRIK3, GSK3B, GTF2I, GUCY1A2, H1-10, H3-3A, HDAC2, HDAC9, HIF1A, HIP1, HIP1R, HIPK2, HNRNPA3, HNRNPD, HNRNPDL, HSP90AB1, IDH1, IGF1R, IGF2BP3, IGFBP2, IGSF9B, IL1RAPL1, INTS7, ITGB8, JAG1, JPT1, KANSL1, KAT2B, KAZN, KCND2, KCND3, KCNMB2, KCNQ2, KCNQ3, KCNT2, KHDRBS3, KIAA0232, KIAA1958, KIF13A, KIF26B, KIF2A, KIZ, KLF12, KLHL13, KMT5B, KRT10, LAPTM4B, LDHA, LDLRAD3, LHFPL3, LHFPL6, LIMA1, LPGAT1, LRP1B, LRRC4C, LRRN1, LRRTM3, LRRTM4, LSAMP, LTBP4, LUZP2, LYRM4, MAGEF1, MAGI2, MAML2, MAP2, MAP2K4, MAP3K1, MAP4K5, MAPK10, MARCHF1, MARCKS, MARCKSL1, MBD5, MDGA2, MED13L, MEGF11, MEST, MIF, MMP16, MNAT1, MOB3B, MSRA, MTMR2, MTSS1, MXD4, MYL6B, MYO10, MYO5A, MYO9B, MYT1, NACA, NALF1, NAV1, NAV2, NBEA, NCALD, NCAM1, NCAM2, NCOR2, NEGR1, NETO1, NETO2, NF1, NIN, NKAIN4, NLGN1, NLGN3, NLGN4X, NLGN4Y, NOL4, NOVA1, NPDC1, NPM1, NPY, NR6A1, NRIP1, NRXN1, NRXN3, NTM, NTN1, NTRK3, NUCLEOLIN, NXPH1, OAZ1, OLFM1, OLIG1, OLIG2, OPCML, PABPN1, PAFAH1B3, PAM, PCDH10, PCDH15, PCDH17, PCDH7, PDE4B, PDE4D, PDGFC, PDGFRA, PDXDC1, PDZD2, PEAK1, PEG10, PFDN2, PGK1, PGRMC1, PHF14, PHLDA1, PHLPP1, PID1, PIGC, PIK3R1, PKIA, PKIB, PLCB1, PLEKHH2, PLPPR1, PODXL2, POLR2F, PPFIBP1, PPIB, PPM1E, PPP1R14B, PPP2R2A, PPP2R2B, PPP3CB, PPP3CC, PRKCA, PRKDC, PRRC2B, PSMD8, PTBP2, PTCHD4, PTK2, PTMS, PTN, PTPN11, PTPRD, PTPRE, PTPRG, PTPRN2, PTPRO, PTPRZ1, PUM1, RAB2A, RAB3IP, RAB8B, RACK1, RAP2A, RBM4, RBM8A, RBPJ, RCN2, REDIC1, RERE, REV3L, RFX7, RGS17, RNF144A, RNF157, ROBO1, RPAIN, RPH3A, RPL10, RPL11, RPL13, RPL13A, RPL14, RPL15, RPL18, RPL18A, RPL19, RPL23A, RPL29, RPL3, RPL30, RPL4, RPL5, RPL6, RPL7, RPL7A, RPL8, RPL9, RPRD2, RPS16, RPS19, RPS2, RPS27L, RPS3A, RPS4X, RPS5, RPS6, RPSA, RTF1, RTRAF, S100B, SCAMP5, SCD5, SCFD2, SCG3, SCN1A, SCN3A, SCRG1, SEC11C, SEL1L3, SEMA5A, SERPINE2, SET, SETD5, SEZ6L, SGCD, SGCE, SH3D19, SH3KBP1, SH3RF1, SH3RF3, SHC3, SHROOM4, SIK3, SIPA1L2, SLC24A3, SLC25A4, SLC25A6, SLC2A13, SLC35F1, SLC44A1, SLC60A2, SLC8A1, SMAP2, SMARCC1, SMOC1, SNAP91, SNRPD1, SNTG1, SNX1, SOBP, SORCS1, SORCS3, SOX11, SOX5, SOX8, SOX9, SPRED2, SPRY4, SREBF2, SRM, SRSF9, SSH2, SSR2, ST3GAL5, STK32A, STMN1, STMN4, SUB1, SULF2, SUMF1, SYT17, TACC2, TAFA5, TANC2, TAOK3, TBL1XR1, TCAF1, TCF12, TCF4, TCF7L2, TET3, TIMM17B, TLE5, TMCC1, TMEFF2, TMEM121, TMEM131L, TMEM132B, TMEM178B, TMOD2, TNK2, TNKS, TNR, TNRC6C, TOP2B, TPI1, TPT1, TRAF4, TRAK1, TRAPPC5, TRIB2, TRIM24, TRIO, TRIR, TSC22D1, TTC3, TTC9B, TUBB, TXNL4A, UBE2E3, UNC79, UVRAG, VCAN, VEGFA, VPS13B, WASF1, WSCD1, XKR4, XKR6, XYLT1, YBX1, YEATS2, YWHAB, ZCCHC24, ZEB1, ZFAND3, ZFHX3, ZFPM2, ZFR, ZMAT3, ZMYM2, ZNF32, ZNF428, ZNF462, ZNF577, ZNF644, ZNF704

Column: 41586_2026_10877_MOESM15_ESM.xlsx-12mo_-_CDM4-Unnamed_78
Genes (457): A2M, ABHD6, ABLIM1, ABR, ABTB3, ACSL3, ACSL6, ACSS3, ACTN1, ADAM12, ADAM22, ADAMTS1, ADAMTS12, ADAMTS3, ADAMTS9, ADCY2, ADCY8, ADD3, ADGRL3, ADGRV1, ADM, AFF1, AFF3, AGT, AHCYL2, AKAP13, AKAP6, ALCAM, ALK, ANGPT1, ANGPTL1, ANGPTL4, ANK2, ANKFN1, ANKRD45, ANKS1B, ANOS1, ANTXR2, ANXA2, APCDD1, AQP4, ARHGAP26, ARHGAP29, ARHGAP5, ARHGEF4, ASAP1, ASPH, ASTN2, ATP13A4, ATP1A2, ATP2B1, ATRNL1, BCL2, BHLHE40, BHLHE41, BNIP3, BSCL2, CACHD1, CACNB2, CADM3, CADPS, CADPS2, CALCRL, CAMK2G, CAST, CCDC30, CCDC80, CCDC85A, CD81, CD9, CD99, CDC14A, CDH20, CDH6, CDK14, CDO1, CELF2, CEP112, CFAP70, CFAP96, CHL1, CHPT1, CHST15, CLIP1, CLU, CLYBL, CNTN1, CNTNAP2, COL11A1, COL4A5, COL4A6, COL8A1, COLEC12, COLGALT2, CP, CPE, CPEB2, CPNE8, CRIM1, CRISPLD1, CSGALNACT1, CSRNP3, CSRP1, CTNND2, CTSD, CTSH, CTXND1, CYP27A1, CYSTM1, DCLK1, DGKB, DGKG, DGKI, DHX32, DIPK2A, DKK3, DMD, DNAH7, DNER, DOCK3, DOK6, DST, DTNA, DYNC2H1, EDA, EDNRB, EFEMP1, EFHC1, EFNA5, EFR3B, EGF, ELN, EMC2, EMP1, ENO2, ENOX1, ENTREP1, EPB41L2, EPB41L4A, EPCIP, EPHX1, EPS15, ERBB4, ERC1, ESRRG, EYA4, FAM107A, FAM135A, FAT1, FAT3, FAT4, FBN2, FBXL7, FBXO2, FHIT, FIGN, FJX1, FMN2, FMNL2, FNBP1, FNDC3B, FOCAD, FOXP1, FREM1, FRMD5, FUT9, FYB2, FYN, FZD3, GABBR2, GALNT10, GALNT17, GAREM1, GBE1, GCNT1, GHR, GJA1, GLG1, GLIS3, GPC6, GPD2, GPI, GPM6A, GPRC5B, GRAMD2B, GRIA4, GRIP1, GSN, HACD3, HEATR5A, HEPACAM, HILPDA, HPSE2, HS3ST1, HS3ST3A1, HSPB8, ID4, IDS, IGFBP5, IGFBP7, IL17RD, INPP4B, IQCK, IQGAP2, IRAG1, ITGA6, ITGAV, ITM2B, ITM2C, ITPKB, ITSN1, JAZF1, KANK1, KAZN, KCND2, KCNN3, KCNQ5, KCTD16, KIAA1671, KIF13A, KLHL13, KLHL20, KLHL7, KREMEN1, LAMA1, LAMA2, LDLRAD4, LGALS3, LGI1, LGR4, LHFPL6, LMO2, LMX1A, LPP, LRP1B, LRRC3B, LRRC4C, LRRTM4, LSAMP, LY6H, MACF1, MAGI2, MAML2, MAN1A1, MAN1C1, MAP1B, MAPK10, MAPK4, MAPRE3, MARCHF3, MATN2, MBOAT2, MCTP1, MFAP3L, MGLL, MGST1, MID1, MKLN1, MOB1B, MSI2, MT-ND4, MTCL1, MYLIP, MYO16, MYO9A, MYOF, MYRIP, NALCN, NALF1, NAV1, NAV3, NBEA, NDRG2, NEBL, NEK1, NELL2, NEO1, NHS, NHSL1, NOL3, NOS1AP, NPAS2, NPAS3, NPNT, NQO1, NR3C1, NR3C2, NR6A1, NRG3, NRP2, NT5C2, NTRK2, NTRK3, NUDT4, OPHN1, OSBPL11, OSBPL1A, PACRG, PACS1, PALLD, PARD3, PARD3B, PARP8, PATJ, PCDH10, PCDH7, PCSK5, PDE4B, PDE4D, PDLIM3, PDLIM5, PDZD2, PEAK1, PHLPP1, PHYHIPL, PIR, PITPNC1, PITPNM2, PLAGL1, PLCB1, PLCB4, PLCH1, PLEKHA5, PLEKHA7, PLEKHG1, PLOD2, PLP1, PLPP3, PLSCR4, PLXDC2, PPM1L, PPP2R2B, PRDX6, PREX2, PRICKLE2, PRKG1, PRKN, PRNP, PSAP, PSAT1, PTGDS, PTN, PTPRG, PTPRM, RAB11FIP1, RALGPS2, RASGRF2, RBM20, RBMS1, REPS1, RFX3, RIMS2, RIN2, RNF115, RNF150, RNF182, RNF217, ROCK2, RORA, RPE65, RPS6KA2, RSPO2, RYR3, S100B, SCAF11, SCD5, SCG3, SEMA6D, SERPINA3, SERPINE2, SERPINI2, SGCD, SH3D19, SH3PXD2B, SHISA9, SHTN1, SIPA1L1, SIPA1L2, SLC1A3, SLC20A1, SLC20A2, SLC35G2, SLC39A11, SLC39A12, SLC44A5, SLC4A4, SLC7A11, SLCO3A1, SLF2, SLIT2, SND1, SORBS1, SORBS2, SOX6, SPARC, SPARCL1, SPATS2L, SPOCK2, SPON1, SQSTM1, ST6GALNAC3, ST6GALNAC5, STIM1, STK33, STK39, STON1, STRIP2, STXBP5L, SYNM, SYT1, SYT14, TAX1BP1, TCF7L2, TGFB2, TIMP3, TJP1, TLE4, TLN2, TMCC1, TMEM232, TMOD3, TMT1A, TNC, TNRC6B, TPD52L1, TPM1, TRMT11, TRPM3, TRPS1, TSC22D1, TSHZ2, TTYH1, UBB, UCHL1, ULK4, UNC5C, USP54, UTRN, VAT1L, WDR49, WIPF2, WLS, WNK2, WWC1, WWOX, WWTR1, XPR1, YAP1, ZDHHC14, ZFHX4, ZFPM2, ZIC1, ZIC4, ZNF503, ZNF521, ZNRF3, ZSWIM6

Column: 41586_2026_10877_MOESM15_ESM.xlsx-12mo_-_APM-Unnamed_6
Genes (449): ACTB, ACTG1, ALKBH7, ANAPC11, ANXA5, AP2S1, APOE, AQP4, ARL3, ARL6IP1, ARLN, ARPC3, ATOX1, ATP5F1C, ATP5F1D, ATP5F1E, ATP5IF1, ATP5MC1, ATP5MC2, ATP5MC3, ATP5ME, ATP5MF, ATP5MG, ATP5MJ, ATP5MK, ATP5PD, ATP5PF, ATP5PO, ATP6V0C, ATP6V0E1, ATP6V1F, ATP6V1G1, ATRAID, AURKAIP1, B2M, BANF1, BBLN, BCAN, BEX1, BEX3, BLOC1S1, BLVRB, BRI3, BRK1, BTF3, C12orf57, C18orf32, C19orf53, C1orf122, CALM1, CALM2, CALM3, CCDC167, CD63, CD81, CD9, CD99, CDK2AP1, CFL1, CHCHD10, CHCHD2, CHMP2A, CIAO2B, CIRBP, CKB, CLIC1, CLTA, CLU, CNN3, COA3, COMMD6, COPE, COPS9, COX16, COX20, COX4I1, COX5A, COX5B, COX6A1, COX6B1, COX6C, COX7A2, COX7B, COX7C, COX8A, COXFA4, CSNK2B, CST3, CSTB, CUTA, CXCL14, CYP51A1, DAD1, DBI, DCTN3, DCXR, DDT, DNPH1, DRAP1, DSTN, DYNLL1, DYNLRB1, DYNLT1, EDF1, EEF1A1, EEF1B2, EEF1D, EEF1G, EEF2, EID1, EIF1, EIF3F, EIF3K, ELOB, ELOC, ENHO, ERH, ERP29, FABP5, FABP7, FAU, FEZ1, FIS1, FTH1, FTL, GABARAP, GABARAPL2, GAPDH, GCSH, GNG5, GPM6B, GPX4, GSTM3, GSTP1, GTF2A2, GTF2H5, GTF3C6, GUK1, H2AZ1, H3-3A, H3-3B, HIGD2A, HINT1, HMGB1, HMGCS1, HMGN1, HMGN3, HNRNPA1, HNRNPDL, HOPX, HSBP1, HSP90AB1, HSPB1, HSPE1, IFI27L2, IGFBP2, KRT10, KRTCAP2, LAGE3, LAMTOR1, LAMTOR2, LAMTOR4, LAMTOR5, LDHB, LGALS1, LGALS3, LSM3, LSM4, LSM5, LSM7, MARCKS, MARCKSL1, MDK, METRN, MGST3, MICOS10, MICOS13, MIF, MPC1, MRPL41, MRPL51, MRPL52, MRPL57, MRPS21, MT-ATP6, MT-CO1, MT-CO2, MT-CO3, MT-CYB, MT-ND1, MT-ND2, MT-ND3, MT-ND4, MT2A, MT3, MYL12B, MYL6, MYL6B, MZT2B, NACA, NDUFA1, NDUFA11, NDUFA12, NDUFA13, NDUFA2, NDUFA3, NDUFA7, NDUFAB1, NDUFAF8, NDUFB1, NDUFB10, NDUFB11, NDUFB2, NDUFB3, NDUFB4, NDUFB5, NDUFB7, NDUFB8, NDUFC1, NDUFC2, NDUFS5, NDUFS6, NDUFS8, NEDD8, NENF, NHP2, NICOL1, NME2, NME4, NOP10, NPM1, OAZ1, OST4, PARK7, PCSK1N, PDCD5, PDCD6, PEA15, PEBP1, PEG10, PFDN5, PFN1, PGLS, PHPT1, PMP2, POLR2I, POLR2J, POLR2L, POMP, PON2, PPDPF, PPIA, PPIB, PPP1R14B, PRDX1, PRDX2, PRDX5, PRELID1, PRXL2A, PSMA2, PSMA7, PSMB1, PSMB5, PSMB6, PSMD8, PTMA, PTMS, PTN, PTPRZ1, RABAC1, RAC1, RACK1, RAN, RBIS, RBX1, REXO2, RHEB, RHOA, RHOC, RNASEK, ROMO1, RPL10, RPL10A, RPL11, RPL12, RPL13, RPL13A, RPL14, RPL15, RPL17, RPL18, RPL18A, RPL19, RPL21, RPL22, RPL22L1, RPL23, RPL23A, RPL24, RPL26, RPL27, RPL27A, RPL28, RPL29, RPL3, RPL30, RPL31, RPL32, RPL34, RPL35, RPL35A, RPL36, RPL36A, RPL36AL, RPL37, RPL37A, RPL38, RPL39, RPL4, RPL41, RPL5, RPL6, RPL7, RPL7A, RPL8, RPL9, RPLP0, RPLP1, RPLP2, RPS10, RPS11, RPS12, RPS13, RPS14, RPS15, RPS15A, RPS16, RPS17, RPS18, RPS19, RPS2, RPS20, RPS21, RPS23, RPS24, RPS25, RPS26, RPS27, RPS27A, RPS27L, RPS28, RPS29, RPS3, RPS3A, RPS4X, RPS4Y1, RPS5, RPS6, RPS7, RPS8, RPS9, RPSA, RTRAF, S100A10, S100A16, S100B, SAP18, SAT2, SCRG1, SEC11A, SEC61B, SEC61G, SEC62, SELENOH, SELENOK, SELENOW, SEM1, SEPTIN7, SERF2, SF3B5, SF3B6, SH3BGRL3, SKP1, SLC25A3, SLC25A5, SLC25A6, SLIRP, SMDT1, SNRPD2, SNRPE, SNRPF, SNRPG, SNU13, SNX3, SOD1, SPCS1, SPCS2, SPTSSA, SRI, SRP14, SRSF9, SSBP1, SSR4, ST13, SUB1, SUMO2, TBCA, TBCB, TIMM13, TIMM8B, TMA7, TMBIM6, TMEM14C, TMEM256, TMEM258, TMSB10, TMSB4X, TOMM5, TOMM6, TOMM7, TPI1, TPT1, TRMT112, TSPAN3, TSPO, TTYH1, TUBA1A, TUBB2A, TUBB2B, TXN, TXNDC17, UBA52, UBB, UBL5, UQCC2, UQCR10, UQCR11, UQCRB, UQCRH, UQCRQ, VEGFB, VIM, VPS28, WDR83OS, YBX1, YWHAE, ZNF428, ZNF706, ZNHIT1

Column: 41586_2026_10877_MOESM15_ESM.xlsx-12mo_-_APM-Unnamed_14
Genes (1442): AAK1, AASDHPPT, ABCB1, ABHD10, ABI2, ABLIM3, ABRACL, ACOT7, ACP1, ACSL4, ACTL6B, ACTR10, ACTR3, ACVR2A, ADAM23, ADAMTSL1, ADCY1, ADCY2, ADCYAP1, ADD2, ADGRL1, ADGRL3, ADSS2, AFDN, AFF3, AFG3L2, AGBL4, AGTPBP1, AIG1, AK1, AK5, AKAP9, AKR1C2, ALDH1A2, AMN1, AMOTL1, ANAPC5, ANK3, ANKH, ANKIB1, ANKRD12, ANKRD33B, ANKRD46, ANKS1B, ANO5, AP1AR, AP1S1, AP2M1, AP3S1, APBA1, APBB1, API5, APLP2, APP, APPL1, ARF1, ARF3, ARF6, ARFGEF3, ARG2, ARHGAP20, ARHGAP23, ARHGAP44, ARHGDIG, ARK2C, ARL2, ARL4C, ARL6IP5, ARL8A, ARMCX3, ARPC1A, ARPC2, ARPC3, ARPC4, ARPC5, ARPC5L, ARPP19, ARPP21, ARRB1, ASIC2, ASPHD1, ASTN2, ATAD1, ATCAY, ATF4, ATG12, ATL1, ATMIN, ATOX1, ATP11A, ATP1A3, ATP1B1, ATP1B3, ATP2B1, ATP2B2, ATP2B4, ATP5F1B, ATP5F1C, ATP5IF1, ATP5MC1, ATP5MC3, ATP5MJ, ATP5MK, ATP5PF, ATP6AP2, ATP6V0A1, ATP6V0B, ATP6V0C, ATP6V0E2, ATP6V1A, ATP6V1B2, ATP6V1F, ATP6V1G1, ATP6V1G2, ATP8A1, ATP8A2, ATP8B4, ATP9A, ATRNL1, ATRX, ATXN10, ATXN7L3B, AZIN1, B3GALT2, B3GAT1, B4GALT5, BACH2, BAD, BAG1, BASP1, BBIP1, BBLN, BBS7, BBS9, BCAP29, BCAS2, BCL11A, BCL11B, BCL7A, BDNF, BEX1, BEX2, BEX4, BEX5, BICDL1, BID, BLCAP, BLOC1S2, BLTP1, BMERB1, BMPER, BMPR2, BNIP3L, BOLA3, BORCS8, BRD3, BRK1, BRSK1, BSCL2, BTBD10, BTBD8, BTF3L4, BTRC, BZW1, BZW2, C11orf58, C11orf96, C12orf76, C15orf61, C17orf75, C1QBP, C1orf115, C1orf21, C1orf52, C5orf24, C8orf34, CACNA1A, CACNA1B, CACNA1C, CACNA1D, CACNA1E, CACNA2D1, CACNA2D3, CACNB4, CACYBP, CADM3, CADPS, CALCRL, CALM1, CALM2, CALM3, CALN1, CALY, CAMK2B, CAMK2D, CAMK2N1, CAMK2N2, CAMK4, CAMKV, CAMLG, CAMSAP2, CAND1, CASP3, CBX3, CBX6, CCBE1, CCDC112, CCDC136, CCDC186, CCDC25, CCDC50, CCDC6, CCDC85B, CCDC90B, CCN3, CCNI, CCSAP, CCSER1, CCT2, CCT4, CCT5, CCT6A, CCT8, CD200, CD24, CD47, CDC27, CDC42, CDC42SE1, CDC50A, CDH10, CDH11, CDH13, CDH18, CDK14, CDK5R1, CDK8, CDKL2, CDKL5, CDKN2D, CDV3, CEBPG, CELF2, CELF3, CELF4, CELF5, CEP126, CEP15, CEP170, CFAP97, CFL1, CHCHD6, CHD3, CHD5, CHGA, CHGB, CHML, CHMP5, CHORDC1, CHRM2, CHRM3, CHST1, CIAO2B, CIB2, CISD1, CISD2, CITED2, CLASP2, CLCN3, CLCN4, CLMN, CLMP, CLSTN2, CLSTN3, CLTB, CLTC, CLVS1, CMAS, CMIP, CMPK1, CNIH2, CNIH3, CNOT2, CNOT6L, CNPY2, CNR1, CNRIP1, CNTN1, CNTNAP2, CNTNAP5, COG5, COMMD3, COMMD7, COP1, COPS4, COX16, COX5A, COX5B, COX6A1, COX7A2, COX7A2L, COX7B, COX8A, COXFA4, CPE, CPEB3, CREG2, CRMP1, CSMD1, CSMD2, CSNK1E, CSRNP3, CSRP2, CTTNBP2, CTTNBP2NL, CTXN1, CUL3, CXADR, CYCS, CYP51A1, CYRIA, CYRIB, DAAM1, DAB1, DACH2, DACT3, DCAF7, DCC, DCK, DCTN1, DCTN2, DCTN3, DCUN1D5, DCX, DDX24, DEF8, DENR, DGKD, DGKG, DGKI, DGUOK, DICER1, DIRAS2, DISP2, DIXDC1, DLG1, DLGAP1, DLGAP2, DLGAP4, DMD, DNAH14, DNAJA1, DNAJA2, DNAJB6, DNAJC12, DNAJC6, DNAJC8, DNM1, DNM1L, DOCK3, DOCK9, DOK6, DOP1B, DPY19L1, DPYD, DPYSL2, DPYSL3, DPYSL5, DRAP1, DSCAM, DSCAML1, DSTN, DTD1, DTNB, DUSP4, DUSP5, DUSP6, DUSP8, DYNC1H1, DYNC1LI1, DYNC1LI2, DYNLL1, DYNLL2, DYNLRB1, DZIP3, EBAG9, ECPAS, EDEM3, EEA1, EEF1A2, EEF1E1, EEIG2, EFNA5, EFR3B, EID2, EIF1, EIF1AX, EIF1B, EIF2S2, EIF4A2, EIF4E, EIF4G2, EIF5, EIF5A, ELAVL2, ELAVL3, ELAVL4, ELMO1, ELMOD1, ELOC, ELOVL4, ELOVL6, EML6, ENC1, ENO2, ENO4, ENOPH1, ENOX1, ENSA, ENTREP2, EPB41L1, EPCAM, EPHA5, EPHB6, EPRS1, EPS15, ERC1, ERC2, ERLEC1, ERP29, ESYT2, ETFRF1, EVL, EXOC6B, EXOSC6, EXT1, EXT2, FABP3, FAM107B, FAM131A, FAM169A, FAM174A, FAM177A1, FAM204A, FAM219A, FAM241B, FAM81A, FARP1, FBXL2, FBXO16, FBXO21, FBXO9, FBXW11, FBXW7, FCHO2, FCHSD2, FEM1B, FGF1, FGF12, FGF13, FGF14, FILIP1L, FIP1L1, FKBP1A, FKBP1B, FKBP3, FKBP4, FLRT2, FMN1, FNBP1L, FNDC3A, FNIP2, FOXG1, FOXN3, FRAS1, FRG1, FRMD3, FRMD4A, FRMD5, FRMPD4, FRRS1L, FSTL4, FSTL5, FTO, FXYD7, FYRD1, FYTTD1, G3BP2, GABARAPL1, GABBR2, GABRA1, GABRA5, GABRB2, GABRB3, GABRG2, GALNT13, GALNT14, GALNT17, GALNT9, GAP43, GAREM1, GAS7, GCHFR, GDA, GDAP1, GDI1, GET1, GFOD1, GFPT1, GGCT, GLCE, GLS, GNAI1, GNAL, GNAO1, GNAZ, GNB1, GNB5, GNG2, GNG3, GNG4, GNPNAT1, GNPTAB, GOLGA7B, GOPC, GOT2, GPR137C, GPR158, GPR22, GPRIN1, GPRIN3, GRAMD1B, GRB2, GREB1L, GRIA1, GRIA2, GRID1, GRIK2, GRIK3, GRIN2B, GRIP1, GRK3, GRM3, GRM5, GRM7, GRM8, GSK3A, GSK3B, GSTA4, GTF3A, GTPBP8, GUCY1A2, H1-0, H1-10, HABP4, HAGH, HAX1, HCFC1R1, HCN1, HDAC2, HDAC5, HDAC9, HDGFL3, HDIP1, HDX, HECA, HECTD2, HECTD4, HECW1, HECW2, HERC1, HERC3, HES4, HINT1, HINT3, HIVEP2, HIVEP3, HK1, HM13, HMGB3, HMGCLL1, HNRNPA3, HNRNPD, HOMER1, HPRT1, HRAS, HS3ST2, HS3ST4, HS6ST3, HSBP1, HSP90AA1, HSP90AB1, HSPA4, HSPA8, HSPH1, HTATSF1, ICA1, IDH3A, IDS, IER3, IFT57, IGF2BP2, IGSF21, INA, INAFM1, INPP5F, INSYN2A, IPCEF1, IQCJ-SCHIP1, IQSEC1, IRF2BPL, ITFG1, ITGB1BP1, JAZF1, JPT1, JTB, JUND, KALRN, KAZN, KCMF1, KCNB2, KCNC2, KCNG1, KCNH1, KCNJ3, KCNJ6, KCNK1, KCNMA1, KCNMB4, KCNQ3, KCNT2, KCTD20, KHDRBS3, KIAA0408, KIAA1217, KIAA1549, KIAA1549L, KIDINS220, KIF1A, KIF1B, KIF21B, KIF2A, KIF3A, KIF3C, KIF5A, KIF5C, KIFAP3, KIRREL3, KLC1, KLHDC10, KLHDC2, KLHL2, KLHL23, KMT2A, KRAS, KSR2, L1CAM, LARP1, LARP6, LBH, LCLAT1, LCOR, LDB2, LIN7A, LIN7B, LIN7C, LINGO1, LINGO2, LMBRD1, LMO3, LMO7, LMTK2, LONRF2, LPGAT1, LRFN2, LRFN5, LRP11, LRP1B, LRRC7, LRRFIP1, LSM10, LTAP1, LY6H, LYSMD3, MACROD2, MACROH2A1, MAFG, MAGEH1, MAGI3, MAL2, MAP1A, MAP1B, MAP1LC3A, MAP2, MAP2K4, MAP3K5, MAP6, MAP7D1, MAP7D2, MAPK8, MAPK9, MAPRE1, MAPRE2, MAPRE3, MAPT, MARCHF1, MARCHF3, MARCHF4, MARCHF5, MARCHF6, MARCKSL1, MARK1, MAST1, MBP, MCTP1, MCUR1, MDGA2, MDH1, ME2, MEAF6, MED10, MED13L, MEF2A, MEF2C, MESP1, METTL5, MFSD6, MGAT4C, MGAT5, MGST1, MGST3, MIA2, MICAL2, MICAL3, MICOS10, MICU3, MIEN1, MIF, MINDY2, MKRN1, MLF1, MLF2, MLIP, MLLT11, MMD, MMP10, MMP16, MMP3, MOAP1, MORF4L1, MORF4L2, MOSMO, MPC2, MPHOSPH8, MPP7, MPPED1, MRAS, MRFAP1, MRPL20, MRPL34, MRPL41, MRPS24, MRPS34, MRPS6, MTCH1, MTCL3, MTDH, MTMR7, MTURN, MTUS2, MTX2, MYCBP2, MYL12B, MYL6, MYL6B, MYO5A, MYO9A, MYRIP, MYT1L, NAA20, NAP1L2, NAP1L3, NAP1L5, NAPG, NBDY, NBEA, NBL1, NCAM1, NCOA7, NCS1, NDFIP1, NDFIP2, NDN, NDRG1, NDRG4, NDUFA12, NDUFA5, NDUFA8, NDUFAB1, NDUFAF2, NDUFB1, NDUFB6, NDUFB8, NDUFS5, NDUFV2, NDUFV3, NEBL, NEFL, NEGR1, NELL2, NETO1, NETO2, NEUROD2, NEUROD6, NEXMIF, NFAT5, NGEF, NGRN, NHS, NICOL1, NKAIN2, NKIRAS1, NLGN4X, NLK, NME1, NME2, NMNAT2, NOL7, NOP10, NOVA2, NPDC1, NPEPPS, NPR3, NPTN, NPTX1, NPTXR, NR4A2, NR4A3, NRG3, NRIP3, NRN1, NRSN1, NRXN3, NSD3, NSF, NSG1, NSG2, NSMCE3, NT5C3B, NT5DC3, NUCB2, NUCLEOLIN, NUDC, NUDT14, NUDT21, NUDT3, NUP58, NXPH3, NYAP2, OAZ1, OCIAD1, OCIAD2, ODF2L, OLA1, OLFM1, OLFM3, OPCML, ORC4, OSBP2, OSBPL8, OSTN, OTUD7A, OXCT1, P4HA3, PACSIN1, PAFAH1B1, PAFAH1B2, PAFAH1B3, PAIP1, PAK3, PAK5, PAK6, PALM2AKAP2, PAM, PAM16, PARG, PARK7, PATJ, PCDH11X, PCDH11Y, PCDH17, PCDHA12, PCLO, PCMT1, PCNX2, PCSK1, PCSK1N, PDAP1, PDCD5, PDE1A, PDE4D, PDE4DIP, PDE5A, PDE8B, PDZD7, PEBP1, PFDN2, PFDN4, PGK1, PGM2L1, PGRMC1, PHACTR1, PIANP, PIAS1, PIK3C2G, PITHD1, PJA2, PKIA, PKIB, PLAGL1, PLCB1, PLCL1, PLCL2, PLCXD2, PLD3, PLEKHA5, PLK2, PLPPR2, PLPPR4, PLPPR5, PLXDC2, PLXNA2, PNMA1, PNMA2, POLB, POLR2H, POLR2K, PPA1, PPFIA2, PPID, PPM1E, PPM1L, PPME1, PPP1R13B, PPP1R1A, PPP1R2, PPP2CA, PPP2R2A, PPP2R2C, PPP2R3A, PPP2R5E, PPP3CA, PPP3CB, PPP3R1, PREPL, PRICKLE1, PRICKLE2, PRKACB, PRKAG2, PRKAR1A, PRKAR2A, PRKAR2B, PRKCB, PRKCE, PRKCI, PRRC2C, PSIP1, PSMA6, PSMA7, PSMB5, PSMC6, PSMD12, PSMD8, PSME4, PTBP2, PTEN, PTGES3, PTMA, PTMS, PTP4A2, PTPN1, PTPN11, PTPN5, PTPRB, PTPRD, PTPRG, PTPRN, PTPRN2, PTPRO, PTPRR, PTPRS, PTS, R3HDM1, R3HDM2, RAB11FIP4, RAB14, RAB2A, RAB33A, RAB3A, RAB3B, RAB3C, RAB3IP, RAB6A, RAB6B, RABEP1, RABGAP1L, RAC1, RAC3, RAD23A, RAD23B, RAI14, RALA, RALGAPA1, RALGPS2, RALYL, RANGAP1, RAP1GAP2, RAP1GDS1, RAP2A, RAPGEF2, RAPGEF6, RASA1, RASA2, RASAL2, RASGRF1, RASSF8, RBFOX1, RBFOX2, RBP4, RC3H1, RCAN1, RCAN2, RCN2, RDH14, REEP1, RERG, RFK, RGMA, RGS17, RGS7, RGS7BP, RHEB, RHOB, RIMS1, RIMS2, RIOK3, RIPOR2, RMND5A, RNASEK, RNF11, RNF145, RNF150, RNF175, RNF182, RNF187, RNF7, RNMT, RNPS1, ROBO1, ROBO2, RPAIN, RPAP2, RPH3A, RPL26L1, RPRM, RPRML, RPS19BP1, RPS26, RPS6KA3, RRAS2, RTF1, RTL8A, RTL8C, RTN1, RTN3, RTN4, RUBCN, RUNDC3B, RUNX1T1, RUSC1, RWDD1, RYBP, RYR2, SAFB, SAMD12, SAMD3, SAP18, SARAF, SATB1, SATB2, SBDS, SBK1, SCAI, SCAMP1, SCAMP5, SCAND1, SCG2, SCG3, SCG5, SCN2A, SCN3B, SCN8A, SCOC, SCRN1, SCUBE1, SDHAF4, SDK1, SEC11C, SEC22B, SEC61B, SEC61G, SEC62, SELENOH, SELENOM, SELENOW, SEPTIN3, SEPTIN6, SEPTIN7, SERBP1, SERINC1, SERP2, SERPINI1, SESTD1, SET, SETBP1, SETD2, SEZ6, SEZ6L2, SGCZ, SGIP1, SGSM1, SGTB, SH3BGRL3, SH3BP5, SH3GL2, SH3GL3, SH3GLB1, SH3KBP1, SHANK2, SHC3, SHC4, SHISA9, SHOC2, SHTN1, SKIL, SKP1, SLA, SLC12A5, SLC17A7, SLC23A2, SLC24A2, SLC25A22, SLC25A36, SLC25A4, SLC2A13, SLC35F3, SLC36A4, SLC39A10, SLC4A10, SLC4A8, SLC5A4, SLC6A15, SLC6A17, SLC7A14, SLC8A1, SLCO3A1, SLIT1, SLITRK5, SLK, SMAP1, SMAP2, SMIM10L1, SMIM13, SMIM29, SMIM43, SMIM8, SMPD3, SMS, SMURF1, SNAP25, SNAP91, SNCA, SNCB, SNED1, SNN, SNRPA1, SNRPB2, SNRPN, SNX10, SNX4, SOBP, SOCS2, SOCS7, SORBS2, SORCS1, SORCS3, SOX4, SPATA7, SPCS1, SPCS3, SPHKAP, SPIN1, SPINT2, SPOP, SPPL3, SPRY2, SPRYD7, SPTBN1, SPTBN4, SRCIN1, SRGAP3, SRP9, SRPK1, SRPK2, SRRM3, SRRM4, SRSF9, SSBP3, SSH2, SSU72, ST6GAL2, ST8SIA5, STAMBPL1, STAU2, STK4, STMN1, STMN2, STMN3, STMN4, STOX2, STRAP, STRBP, STT3B, STX12, STX1A, STX3, STX7, STXBP1, STXBP5, SUB1, SUCLA2, SUDS3, SULF1, SUMO1, SUMO3, SURF2, SV2A, SV2B, SVBP, SYBU, SYN1, SYN2, SYN3, SYNE1, SYNJ1, SYNPR, SYP, SYT1, SYT11, SYT13, SYT14, SYT16, SYT4, SYT5, SYT7, TACC2, TAGLN3, TANC2, TARS1, TBC1D9, TBCA, TBR1, TCAF1, TCEAL2, TCEAL3, TCEAL4, TCEAL5, TCEAL7, TCF20, TCP1, TENM1, TENM3, TERF2IP, TGOLN2, THOC7, THRA, THY1, TIMCC, TIMM17B, TIMP2, TIMP3, TIPRL, TLE4, TLE5, TM2D3, TMED2, TMEFF1, TMEFF2, TMEM108, TMEM132A, TMEM132B, TMEM14A, TMEM160, TMEM163, TMEM183A, TMEM35A, TMEM59L, TMEM65, TMEM70, TMOD2, TMSB10, TMSB4X, TMX4, TNNT1, TNPO1, TNR, TNRC6C, TOMM20, TOMM22, TOMM70, TOX, TP53BP1, TP53I11, TPD52, TPI1, TPK1, TPM1, TPM3, TPM4, TRAPPC5, TRAPPC9, TRIB2, TRIM2, TRIM36, TRMT9B, TRPC1, TSC22D1, TSHZ2, TSPAN13, TSPAN5, TSPAN7, TSPYL1, TSPYL2, TSPYL4, TTC19, TTC3, TTC9, TTC9B, TTLL7, TUBA1A, TUBB, TUBB2A, TUBB2B, TUBB3, TUBB4A, TUBGCP4, TUSC3, TXN, TXNL1, U2SURP, UBB, UBC, UBE2A, UBE2B, UBE2D2, UBE2F, UBE2K, UBE2M, UBE2O, UBE2S, UBE2T, UBE2V2, UBE3A, UBFD1, UBLCP1, UBQLN1, UBR3, UCHL1, UCHL3, UGCG, ULK4, UNC13A, UNC13B, UNC5D, UNC79, UNC80, UPF3B, UQCRFS1, UQCRH, UQCRQ, USP14, USP15, USP22, USP33, USP46, UVRAG, VAMP2, VAPA, VBP1, VDAC1, VDAC2, VDAC3, VEZT, VGF, VPS29, VPS35, VSNL1, VTA1, WASF1, WDR17, WNK3, WSB2, WTAP, XIAP, XKR4, XKR6, XPR1, XRCC5, XTBD1, YAF2, YARS1, YBX1, YPEL3, YWHAB, YWHAG, YWHAH, YWHAQ, YWHAZ, ZC3H13, ZC3H15, ZCCHC17, ZDBF2, ZFAND5, ZFPM2, ZMAT2, ZMIZ1, ZNF32, ZNF385D, ZNF580, ZNF804A, ZNRF1, ZYG11B
